Paper: PMC7151561
Source: Rummagene, which extracts columns of genes from supplementary tables. Genes are given as human symbols even where the study used another organism, and not in the table's order.

Column: medsci-08-00001.nxml--Gene_Name
Caption: network (Figure 3), we screened 14 direct targets (Table 5) and 27 indirect targets (**Table 6**)  Indirect action of 27 LC Therapeutic TargetsIL2TERTLEF1ERCC6HBA2ACTA2TSHRHMGCRCRPDKK3HRH4TP63CASP8HSPB3SMAD3PRDM15MTORIRS1SSTR2LAMA1ERCC2ABCB1ITGB1ERBB2HLA-BABL1DSCAM
Genes (27): ABCB1 ABL1 ACTA2 CASP8 CRP DKK3 DSCAM ERBB2 ERCC2 ERCC6 HBA2 HLA-B HMGCR HRH4 HSPB3 IL2 IRS1 ITGB1 LAMA1 LEF1 MTOR PRDM15 SMAD3 SSTR2 TERT TP63 TSHR
